Paper: PMC9283642
Source: Rummagene, which extracts columns of genes from supplementary tables. Genes are given as human symbols even where the study used another organism, and not in the table's order.

Column: fimmu-13-930582.nxml--Cytokines
Caption: as potential target molecules for PIH. The ROC curve analysis results are shown in **Table 4**  ROC analysis of serum cytokines in early pregnancy for PIH predictive/diagnostic valueIL-7MIGSCFM-CSFGM-CSFIL-2IL-2RαIL-6IL-4IL-12 (p70)β-NGFLIFHGFIL-1αIL-10MCP-3IL-9
Genes (11): CCL7, LIF, IL6, KITLG, IL4, HGF, CXCL9, IL9, IL7, IL2, IL10
